Paper: PMC10078377
Gene lists read by software from the paper's tables and supplementary files (Rummagene). Names were converted to human gene symbols, whatever the organism studied; row order is not kept.

Column: AND-54-0-s001.xlsx-Targets-Symbol
Caption: Appendix S1: Supporting Information  Click here for additional data file
Genes (194): ABCG2 ACACA ACHE ACP3 ADH1C ADRA1A ADRA1B ADRA2A ADRB1 ADRB2 AHR AHSA1 AKR1C3 AKT1 ALOX5 APOB APOD AR BAX BCL2 BCL2L1 BIRC5 CA2 CASP3 CASP8 CASP9 CAT CAV1 CCL2 CCNB1 CCND1 CD14 CD40LG CDKN1A CHEK2 CHRM1 CHRM2 CHRM3 CHRM4 CHRNA2 CHRNA7 CHUK CLDN4 COL1A1 COL3A1 CRP CTSD CXCL10 CXCL11 CXCL2 CXCL8 CYCS CYP1A1 CYP1A2 CYP1B1 CYP3A4 DCAF5 DIO1 DPP4 DRD1 DUOX2 E2F1 E2F2 EGF EGFR EGLN1 EIF6 ELK1 ERBB2 ERBB3 ESR1 F10 F3 F7 FOS FOSL1 FOSL2 GABRA1 GABRA2 GABRA3 GABRA5 GABRA6 GJA1 GRIA2 GSK3B GSTA1 GSTA2 GSTM1 GSTM2 GSTP1 HAS2 HIF1A HK2 HMOX1 HSF1 HSPA5 HSPB1 HTR2A ICAM1 IFNG IGF2 IGFBP3 IKBKB IL10 IL1A IL1B IL2 IL6 INSR IRF1 JUN KCNH2 LBP LTA4H MAOB MAP2 MAPK1 MAPK8 MGAM MMP1 MMP2 MMP3 MMP9 MPO MTTP MYC NCF1 NCOA1 NCOA2 NFATC1 NFE2L2 NFKBIA NKX3-1 NOS2 NOS3 NOX5 NPEPPS NQO1 NR1I2 NR1I3 NR3C2 ODC1 OPRM1 PARP1 PCOLCE PDE3A PGR PIK3CG PLAT PLAU PON1 POR PPARA PPARD PPARG PPP3CA PRKCA PRKCB PRSS1 PSMD3 PTEN PTGER3 PTGS1 PTGS2 RAF1 RASA1 RASSF1 RB1 RELA RUNX1T1 RUNX2 RXRA SCN5A SELE SERPINE1 SLC2A4 SLC6A2 SLC6A3 SLC6A4 SLPI SOD1 SPP1 STAT1 SULT1E1 TDRD7 TGFB1 THBD TNF TOP1 TOP2A TP53 VCAM1 VEGFA XDH
